Paper: PMC12164196
Source: Rummagene, which extracts columns of genes from supplementary tables. Genes are given as human symbols even where the study used another organism, and not in the table's order.

Column: main.nxml-Table_2-Gene_name
Genes (32): PENK FHL2 SMTN SPEF2 BDKRB1 CDC42EP3 CAP2 DNAJB5 FLNA CTNNA3 LMOD1 OSTN NR4A3 MT4 TAGLN ACTA1 POMC IDO2 ELAPOR1 CYP26A1 DES CNN1 ADAMDEC1 FMC1 TMEM35B PGM5 ACTG2 CHAC1 MYL9 RGCC ATP2B2 TPM1

Column: main.nxml-Table_3-Gene_name
Genes (6): CCT3 BORCS6 SYCP3 MT4 CACNA2D1 ACTG2

Column: mmc1.xlsx-Primer_sequence-Supplementary_Table_S1_The_primers_sequences_of_selected_differentially_expressed_genes_and_1_reference_gene
Genes (9): IDO2 ORM1 GAPDH XIRP1 FABP2 KCNK17 CA4 APOA4 ELOVL7

Column: mmc3.xlsx-1-1_Liver_MP_vs_EP-Unnamed_2
Genes (1009): HJURP RNF170 OPN3 TAOK1 COL4A1 VPS13A CDCP2 CCSER2 NTHL1 IHH ALG3 SIK1 HDDC3 CYB561D2 FANCC SNX21 RAD54B PKD2L2 FAR2 LRFN1 KHK BDKRB1 EIF4B CPXM1 CNTF SERPINF1 UBA52 MYH15 TERF1 PROM1 GLS2 LMNB1 MRPS16 PBK H2AZ2 STX2 VWCE CLOCK TSPAN32 PCGF5 DCK SLC5A1 ZBTB21 PDF MAMDC4 AWAT1 EXOSC1 MEA1 PAICS PLEKHH2 MRPL43 TXNIP RAMP3 RUNX1T1 TEAD1 ST8SIA4 TNPO1 POLR3K CPLX2 CCS PARD3B SGSH PRTFDC1 INPP4A PNRC2 TNC SHCBP1 CHD9 CALB1 SGCG UBB GFRA1 TMEM47 ADGRG6 NT5E NEXN HSPA12A FHL1 NEDD4 GUCY1B1 LTBP2 MSMO1 AP3S2 FAHD2A GXYLT1 LCORL ELAPOR2 DYNC2LI1 DGCR8 DDAH1 ACACB PPP1R1C PIEZO2 PCGF3 PIK3C2G CDK5R1 FOS COL5A1 TIMM10 MYO7A SDF2 ACER2 SACS VCAN IGF1R SEMA3G SPECC1L CTNNA3 ZNF414 PDE4B HTR6 SPOCK2 PDE3A C8G SUOX AMT ZNF467 SNX18 RHOJ ANKRD50 APOLD1 ABCD3 ZNF516 DSCC1 ACTG2 SAMD12 USP43 SFTPA1 ACSL4 ARHGEF16 PSMB6 CHURC1 DGUOK RBP7 ETV7 ANO5 MGAT5 APBB1 MICAL2 WDR13 APLN KCNQ1 THSD4 HAPLN3 CMTM6 HOGA1 NDC80 ACKR4 MMP2 SGO1 TENM2 PAFAH2 FOXM1 PCBP4 TINAG PTPN13 SMC2 ANLN FCRL4 TMEM164 TMOD3 NFKBIA BCAT1 FAAP100 NFKBIB MST1 E2F8 PRELID3B FAT4 FOLH1 MGP EMP2 ATP5F1D FLT1 CENPI MANEA AMH RASSF1 ITGA8 ARAP2 AMIGO1 SESN3 P2RX2 ITGB6 ANKRD13D ZCCHC24 ZFPM1 ADAMTS2 ATP13A3 CDK6 PTN COL8A1 MID1IP1 INAFM2 PTGDS SRR ACE NOB1 ZC2HC1A SCTR SASH1 CLSTN2 CBARP TMEM68 UFM1 FOXRED1 GASK1B ERC1 MTFP1 ASCL1 ELAPOR1 KRT40 LACTBL1 SYTL1 NELFE LHFPL4 DOHH FMC1 PRR14L RXRG GALNT16 UHRF1 MTMR11 LRRC75A SMPD3 HEG1 PEX5L TRPM8 ROBO2 NCAPD3 SNAP29 SLC25A34 FXYD2 AMDHD2 TNFRSF6B GAS2L3 CSF3 JDP2 TNFSF13B QSER1 CPLANE2 HBA1 ABCC4 EIF4EBP3 MFGE8 PPP1R1A HAUS3 IGLL1 AEBP2 ORM1 ATP10D UBALD1 PTTG1IP PREX2 AURKA NKD1 SLC39A10 PFDN6 DNAJC5 THEM4 IGFBP1 FAM20A SNTB2 GPX7 COX14 TSPAN2 MT-ND3 SLC9A2 LRRC20 QPCTL CCDC28B TGFA CADM3 SOCS2 TSPAN18 SLC7A3 KIF14 TSHB FITM2 LAMTOR2 EPB41L1 FGFBP2 ROCK2 PDP2 EPHA5 LMBRD2 CASP8AP2 LDB2 RRS1 ERCC6L MRPL54 INSIG1 MAPK9 ATAD5 MAP3K9 RND3 ELOVL7 NEURL1B C22orf39 IL31RA SLC16A7 NRP1 BMP5 RFC3 GTPBP3 NLGN4Y RPS6KA3 ZRANB3 RPS27 PTAR1 DNAJC22 WFDC2 GKN2 NFIC XPNPEP2 DISC1 ITSN1 RGS10 FBLN5 CDK5 CACNB2 IRAK1BP1 ITGB5 NPR2 CKLF SLC27A3 ERBB2 CENPF FGL2 SUSD4 SLITRK6 RAD54L RTKN MYLK BORCS6 NME4 TCF24 IL11RA MGAT1 SAMD11 MEPE RNF150 SLC35E4 CAPN13 ITGA2 IRF2BP2 ID4 OPA3 LRMDA MAP3K1 MITF PAQR7 MCM4 PPIB RC3H2 ZBED4 SUCLA2 DENND1B PKNOX1 KIF11 INSRR ELOVL5 MOB1B GATA6 GRAMD4 PRUNE1 NDUFB6 TMEM161A TET2 SGIP1 SCRN1 TEPSIN TSC22D4 KCNK5 CDC26 CEMIP TMEM37 C1orf232 ST6GAL2 PPM1E HOXA7 CEP170 PIPOX TRIM63 SMPDL3A SLC16A9 LMBR1L PDK1 POU6F1 BRIP1 DNA2 WDR41 TRPT1 SSTR1 RNF207 SCN3B EFR3A PARVA HIPK3 ABHD14B TMEM9 RASSF9 MTMR8 REN TANC2 HECW2 PLPP6 GPRC5C NRK MOGS CHAC1 GINS2 FPGS ITGA9 ACSBG1 CD86 SKIC2 METTL27 P2RY8 PLK1 MACIR ID2 KIAA0319 HES6 ACAP1 UTRN MEP1A ASNS MKX KLHL4 FGF10 NOX4 AS3MT CREB1 ADIPOQ PTGS2 DCP2 GRIN2C IER5 SLC23A3 GRN NBEAL1 PSCA GUCA2B FZD2 HHLA2 NPPC KLF7 KLHDC8B AOC1 PCP4 SH3PXD2A NEIL3 MMP1 RAB22A PDIA2 UST POPDC1 CNOT6 FCHSD1 R3HCC1L MSN PPOX GALC IRAG1 FLRT2 ANGPTL2 SLC30A2 SCO2 VIL1 PTPRN2 RABIF GADD45B RACGAP1 HEY2 NDUFB7 SH3RF3 PDZD2 FAAP24 ABHD11 ATG9B CARNS1 CABP2 SLC23A2 AGR2 IMP3 TSPAN9 NEGR1 GGT5 BST1 LMNA MDFIC NAGLU ADD2 SUCNR1 RIF1 LCA5L CISH WDR6 SCNM1 DEPDC1 SLC6A4 PDGFC CYP1A1 CRPPA APBA1 GALE NDUFA2 ADCY7 SLC12A2 DLGAP5 CEP85L NDUFB2 MED19 ZBTB20 TMEM200B RNF19B TFDP2 NEBL VWF IQSEC3 TM6SF2 SOX6 NUF2 ANKRD39 RELN SNRNP25 NHERF4 PCDH19 HSD17B1 SLC25A47 SCYL2 UNG TGFBR3 CDH5 PARVB GALNT10 CFAP20DC USP12 ARHGAP28 SUSD3 TRIP13 ECSIT SLIT2 COL3A1 PIGBOS1 CACNA2D1 DIAPH3 HECW1 RORC PDZD8 LSAMP CYB561A3 MT3 NOXO1 TMEM132A TBC1D2B GPR183 ATP6V0D2 DUSP21 GNAI1 LSM1 MCTP1 DQX1 ANKDD1A SLC26A2 PYGO1 CYP2U1 COL4A2 WNT4 RAP2A FASN SLC24A4 PEAK1 GGACT TAP1 ZDHHC15 SRA1 RRM2 PIAS3 AMN PREPL GALNT12 MCM6 GSTM2 WBP1 HYAL3 ST3GAL1 CHCHD10 PARD6B GPR34 PRKAG3 GGH EDNRB SYNDIG1L SLC4A7 C1orf210 FAM199X CMTM4 INPPL1 PDGFRB RAP1B TPPP2 LYAR SVBP CDK1 GCC2 NRIP1 NF1 TRIM36 COLEC11 RAMP2 FRS2 SEMA5B G2E3 ANPEP MCF2L2 PIN4 FAM167B FBXO4 SESN2 FABP2 SCNN1B BORA DPY19L4 PLCH1 SIDT1 DDIT4 KIF4B IQSEC1 MTPN SLC9A9 ZNF654 NPR3 NPRL2 PDE5A PPAT GDF10 CENPE HACL2 ETNK1 FZD9 USP53 ADGRL4 PPP3CA CRELD1 NRXN1 IFI6 TMX3 ZNF366 CENPW ENDOV COX5B RAB17 FOXG1 RAB32 RHOQ STK32C HMMR RGS2 IGFBP2 FGD4 GCNT1 NHEJ1 RASA4B FTO WDR55 AP5S1 CD28 MTHFD2 MT-ND1 DTL SLC61A1 PNPO STXBP4 TRIP11 OTUB1 WFDC1 OTUD6A VIPR2 GNA12 SMPD2 CYP1A2 RPS19 OASL LUM ENPP7 BGLAP WWP1 ABCC9 XKR9 TMPPE CENPK TMEM223 ARHGAP40 PLBD2 ARHGAP5 LAMB2 LRRC8C EDNRA DST SPC25 GPR157 PRIMA1 TMEM82 ANTXR1 DENND4C PNPLA4 PTPRB CACHD1 GJB6 PANX3 COLEC12 ZSWIM7 GTF2A1 CYTH3 DUSP23 ITGAV RPS28 SNX13 DCN ASAP1 TOLLIP STBD1 ZEB2 GNLY KCNJ4 SCG5 RBP2 RBMS3 DBNDD1 NEK2 GRB10 SEMA3A AZIN2 SLCO2B1 B3GNT9 RAB3C OSBPL6 BRCA1 CCBE1 ZDHHC21 SETD7 PCSK4 TFRC PXDN NBEA NPC2 GULP1 INCENP FKBP11 LRRC8B SLC4A11 PPP4R4 RIMBP2 NR1D1 DNAJC30 MOSPD2 PTS ITGA4 ZNF282 PLA2G4A CCNA2 NHLRC2 MPV17 MT4 COL12A1 RASL10A PADI1 SFT2D3 SECISBP2L RORA MSL1 MMP16 LIPT2 NTMT2 DRAXIN SLC6A9 USF3 TMEM138 NR4A1 AKAP11 ABCG5 ABCB8 KANSL2 BCAR1 PDZK1IP1 TMC2 MAD2L1BP ARNT2 LNPEP NCAPG2 COASY PRSS23 TPPP SIPA1L2 DHX58 PRR7 TMT1A TYSND1 TAGLN ALDH1A2 AFAP1 FER DPEP1 NARF TNFSF15 CDH11 ARHGAP42 CARD10 SH2D4A HOOK1 POT1 ANAPC15 FABP7 ZMYND10 DOCK4 PANK3 KMT5C TMEM26 SMPD1 GNAQ STING1 GPAM MRC1 MYO1A BCL2 KIF18A MOSMO ATRX TNFAIP8 CLIP2 STAB2 ACOT8 HPDL NCAPG STK38L STXBP6 KIF15 ZNF513 GATA5 MIDEAS STAT2 MLXIPL TTK CYRIA SPIRE2 CEBPD SPRY4 CENPH ARRDC2 CD80 ZBTB41 CCDC61 KCNMA1 MPL ROMO1 PLAC8 PTPRJ GATM RELL2 CRYBB3 DAB2 PTPN14 PREB GPX3 LRRC73 NAALADL2 SLC26A1 COMMD4 CAMK2N1 RASGEF1C CCDC88A SNTN SPOPL DSEL MRPS12 LIFR VPS13C FCHO2 VDR ANTXRL BATF HTATSF1 PCYOX1L CDC45 ZBTB34 CALCRL MTTP MCM3 PIK3R1 FZD6 NDUFS5 EMB CD5 FAT3 MICAL3 KRT18 ZFHX4 SLC6A19 LZTS2 CERS6 CKAP2 STARD4 RELL1 GLIPR2 ZNF521 CDK2AP2 MICU3 SGPP2 RASA2 INSIG2 KIF16B OXCT1 CAMKMT TRPM5 ADAMTS12 AKAP6 SPINK4 BBX IDE HBE1 DZIP1L CDC50A CRYGN GYPC ISOC2 LPP ATP8A1 TBC1D5 SNAPIN HMGCR KLF6 MAN2A1 JAZF1 INHBC CKMT1B DICER1 RARRES2 TMEM35B PLCB1 RHOB TFEC FAM222A KRIT1 DNAJB9 NDUFAF8 TESC PGAP1 DOK2 CBLB ELOVL6 AFF4 VCPKMT SDHAF2 STOML1 VPS37D BARD1 ADAMTS3 FGD5 ZPR1 ATP13A2 TOP2A ATRNL1 LPXN LRP12 BTBD9 TCEA3 HOOK3 SERINC4 RNF208 CYP17A1 CACNB3 KIF26A MEF2B SMOC2 MCM10 SGPP1 FGD6 MAB21L2 BHLHE40 ARRDC3 PTPRM HK3 PALM2AKAP2 ASPH ADAMTS19 CABLES2 ARFGEF2 S100A6 IRF7 IL6R PGLS PPM1H BPIFB3 ZNF462 OST4 NUSAP1 GUCY1A2 ELMOD2 SEMA3B DTNA IGFBP4 IFI27L2 TRPM2 ZFYVE27 SEC16B MOCOS MAPK3

Column: mmc3.xlsx-1-2_Liver_LP_vs_MP-Unnamed_2
Genes (216): NPC2 TMEM200B KCNK5 CREG1 VSTM5 TRPM2 GTF2A1 DOC2B ELOVL7 DUSP29 NMRK2 PREPL GPX7 CEMIP MMP7 NTMT2 NME5 TSKU CDKL5 NT5E KCNMA1 TAGLN2 HBZ TMEM35B CKLF SLC16A10 MT4 RTKN ZC2HC1B PDIA2 RBMS3 BCAR1 CAPN13 ATCAY IHH KLF6 KLHDC7A SYNPO SCN9A AGMO PNPLA4 FAT4 USP12 GCNT1 SLC6A9 DCT TBC1D32 GRIK3 INSYN2A LRRC56 RASA4B MSMO1 RAI2 TSPAN1 F2R RGS9BP SHLD3 ANO5 ADCY2 RAP2A DYNC2LI1 PTPRB PCBP4 ENPP7 STRIP2 ROBO1 CELF5 TRPV2 TXNIP TNFAIP8 CYP1B1 DOK2 NREP BORCS6 ACE CD28 CACNA2D1 DAB2 WDR13 ORM1 SYNDIG1L DHCR7 CNTN6 GATA5 POLR3K BPIFB3 GPT2 MMP16 SLC52A3 FABP2 F8 FMC1 RGS14 KLHL4 CALCRL PPAT PNRC2 ELAPOR1 LIFR CALB1 PRUNE2 STK17A TMEM68 MTPN PAICS LRRC8B CCNJ ZNF467 GJB6 PDE5A MMP28 SHF CERCAM NTN1 ETV7 COLEC11 NPTXR SLC16A7 PLIN1 KYNU EPHA1 FAT3 EGR1 LXN SEMA5A PTN MCF2L2 AQP3 BCO2 PRR7 GPR34 CREB5 COLEC12 ENPP3 NARF RASSF1 SCG5 MAB21L2 PIK3R1 TCEA3 MCTP1 IGF1R INSIG1 STARD4 STAB2 ETV1 RAMP3 PDK4 DRAM1 PIGBOS1 VIPR2 IL31RA PYGO1 WFDC2 NTN4 AKAP6 GPC1 RBPMS TMEM154 LRRC73 METTL27 SOCS3 ITGA9 TLCD1 OTUD6A MT3 HES1 CHAC1 ETNPPL TMED5 TMEM26 BBOF1 IMP3 TMOD3 CTNNA3 SLIT2 GPR82 PARVB GRIN2C SCNN1B UFM1 MEP1A MAOA CYRIA HOXA5 TMX3 RAB32 FAAP100 BCAT1 ANGPT1 CARMIL1 CHIC1 DIXDC1 FAT2 XCR1 MUSK RAB22A B4GALT6 SLC1A6 EDNRB LTBP2 SLC12A2 AKAP19 ABCA12 VIL1 PFKFB3 TMEM132A IL15 GGH RASAL1 SIDT1 ADGRG6 IER5 HMGCR GXYLT1 PIP4P2

Column: mmc3.xlsx-1-3_Liver_LP_vs_EP-Unnamed_2
Genes (163): CREB5 OASL NME4 TMEM9 PPP1R1A SH2D4A HMGCL DTNA BRCA1 MCM3 CENPI RNF144A CD24 GAS2L3 POU2AF1 IGF2 MBL2 SMC2 SLCO2B1 GUCA2B CDKL5 THSD7A ID2 CFAP45 MCM4 CENPE RAD54L CTNNA3 CA12 MT4 CENPK DOC2B RBP7 ADGRL4 DTL IGFBP2 BHLHE40 SVEP1 GALNT16 PKP1 ID4 EDIL3 PEX11A HMMR PNPO REEP6 MCM6 ZNF703 TRIM36 CHKA ISM1 CKAP2 DUSP8 IFI6 SYNPO DGUOK TNFSF10 SUCNR1 TMEM35B RIF1 NTN1 ADAMTS1 FMC1 PDK1 CENPF UGP2 MOCOS SLC35E4 MITF ITGB6 VILL NCAPD3 FPGS SYTL1 MID1IP1 AMN GALNT10 SRCIN1 UPP2 GPR75 JAG1 MT-ND6 DACT1 OAT MINAR1 FOXN2 HOOK1 MCM2 CFAP20DC DIAPH3 ELAPOR2 DPEP1 SCN3B RHOB MASP2 MMP1 SNX18 PRUNE2 TPX2 SOCS2 RRM2 TSPAN1 ACSL4 CFAP90 ADAMTS8 TMEM154 MICAL2 IDO2 OXCT1 VPS37D BST1 KCNJ4 ATP6V0D2 MYO1A PEAK1 XCL1 ELAPOR1 KIF23 SDK2 CYP1A2 PDK4 IL7R PIPOX TLCD1 OPHN1 PCSK4 C18orf63 TTC29 NPR3 TYSND1 SACS FZD6 MRC2 FLVCR1 NRIP1 AOC1 ARNT2 FZD2 CHAC1 CISH NR1D1 FAXDC2 RELL2 BCL6 GRIK3 GADD45B FRZB PBK GPC1 E2F8 MTTP TFRC RFLNA ZNF516 HSD17B1 CHCHD10 MT-ND3 CYP1A1 RELL1 ACTG2 IRF8 PTPN14 SGCG

Column: mmc3.xlsx-2-1_Jejunum_MP_vs_EP-Unnamed_2
Genes (415): FGF10 G6PC1 TNFSF13B HCN2 ST3GAL1 USP21 ECSIT SPIC HBA1 AQP1 NDUFB7 NFIL3 SEMA3B PHOSPHO1 RUSC1 GC CACNB2 TMEM252 XCR1 KHK LUM EPHA2 TMEM132A BMF EDN2 SLC6A12 PREB CHST7 CPNE8 SFTPA1 COBLL1 FHL2 CTHRC1 FIBIN AMIGO3 STK17A DONSON SLC10A2 S100B HOXC9 PSCA HMGCS1 WDR13 HVCN1 PHYHIPL FGF7 TNFRSF13C SOCS2 SDC2 TPP1 DPT NME4 CD24 PLA2G5 ZFP36L1 FGG STC2 GSTA2 RAB7B TIPE3 ACTA2 MEA1 GSTA3 ALDH1L2 GLMP VPS37D GREM2 HES6 FNIP1 CFC1 ID4 APOC3 VCAN TXNIP SOD3 CPXM1 COX14 NRAP CYRIA NRXN1 CXCL12 CCL17 FAM180B TMPO UPP1 CDK5RAP1 FST ORM1 SP5 SFR1 OLFML1 RASSF1 RASGRP3 PNRC2 NCF4 DCN CYP2R1 ELOVL7 MYBL1 ASPN GCNT4 METTL27 AP5S1 CISH CA2 SLC26A3 DHRS3 PLCG2 KCNK17 BGLAP KBTBD11 GUCY1B1 CAV1 TNFRSF19 CCL21 ALB HSPB7 SNAPIN GAS2L1 CCL1 CXCR4 PON1 DGUOK AGT INAVA EXO1 RNF208 PRUNE1 REEP6 ADAMTS12 SLBP UBE2E2 KCTD7 KRTCAP3 LRRN4 PYY DOHH FOXG1 MET CYB561D2 COL14A1 GNLY NQO1 DPY19L4 MYH11 SLC10A4 ECT2 CREB5 PDZK1IP1 KMT5C CSMD1 PDLIM3 TYSND1 SMC2 KATNBL1 SHC4 THEM4 DNAJC30 UFM1 TGM2 FBXO32 NCAPG2 PPARGC1A MOGS PTTG1IP TLR7 ARRDC2 CDC42EP3 LIPT2 SST SLC61A1 UBXN2B CDC45 KIF11 TVP23A GM2A UCN3 CYP1B1 DCTD HEBP2 SLC16A3 FABP4 SLC13A2 CENPF OTOP3 CHST12 EDIL3 CDC26 PIGBOS1 MRPL54 S1PR2 RTKN2 MYLK PTER SASS6 MGAT1 RIOK3 TNFRSF1B LSM10 SMPD1 COX5B KLF2 VCPKMT LRFN1 PTGFR LYAR CFAP45 AURKA BIK C22orf39 ZNF467 ATP8B2 THRSP LECT2 TMOD3 VPREB3 SPON2 ANXA1 ACP5 TNFRSF8 DYNC2LI1 FGF19 PLAC8 SPHK1 PAX5 EMB IL17REL RABIF SMOC1 PRR7 B3GNT2 FTCD BPHL APOA4 DUSP7 MMP2 KIF25 KIF15 SYNM GAL ETNK2 SCO2 TBCC FANCC CALHM5 MGARP B4GALT6 GLIPR2 SUB1 ELAPOR1 SRD5A2 MEPE PMCH ANKRD39 FMC1 AMIGO1 MZT1 HAX1 NR0B2 MT3 HES1 ART1 RHOBTB1 SFT2D3 CENPE AMT CDK2AP1 NR1D1 CKLF INAFM2 MRPL43 IL33R ABHD14B CXCL13 ENKD1 GPR183 CAP2 SYTL1 MSMO1 SPC25 SGO1 BRCA1 GKN2 CD8A KRT6A LRRC18 RBPMS2 PEX11B HMGA2 G6PC3 ZNF513 GRN SCNM1 MLXIPL TSC22D4 SLC38A9 SLC5A12 RPS28 AMBP PTGS2 PPP1R1A NDUFB6 AFAP1 ANGPT2 OTUB1 CHRDL1 FAR2 FKBP11 NRBP2 CBARP ACVRL1 EFHD2 OPA3 AMY1A NKX2-3 PKP1 ELOVL5 FGA AREG AMPD3 DDIT4 TMEM35B CNN1 COL17A1 DCK TRPC6 PHC2 C1QTNF12 ST6GALNAC1 CD72 RFC3 NEXN NEU4 CDK2AP2 SLC13A1 ANGPTL5 LRRC17 PIK3R1 MGP NDUFAF8 PPOX FABP6 OASL MCOLN2 SPEF2 CHDH CACNA1D CDH13 AHSG SLC6A20 PRLR ACTG2 GJA1 MT4 IFI6 ASPA SUCNR1 HDDC3 RRS1 MACIR SLC7A1 EREG RETREG1 NFKBIE PHLDA2 BDKRB1 LMNB1 CALD1 NDC80 RLN3 CRELD1 HDGFL3 PLAC9 SRA1 TMX3 WBP1 CIDEC SLC25A4 TEPSIN TUBB2A APOA1 RORC GREM1 GEM ANO1 SNTB2 CAMKK1 TRAK2 SNRNP25 ZBTB20 DNAJB9 IER5 DNAJC22 IMP3 DRD5 TKFC RGCC RASL10A MECP2 COLEC11 HIC1 PDK4 BORCS6 CNP OGN SORCS1 HMGCR IRF2BP2 IL22RA2 CCS ANGPT1 UGCG NT5DC3 F5 EVI2A

Column: mmc3.xlsx-2-2_Jejunum_LP_vs_MP-Unnamed_2
Genes (623): GTSE1 VCAN BDKRB1 RASA3 SPC25 CNTD1 CP F5 SNAP91 HVCN1 ENOX1 BCL2A1 DCLK3 SLC38A1 GPRIN2 SAMTOR AMN TMEM26 UFM1 MMP23B GPR183 GPX4 IMP4 REEP6 ST3GAL1 HAX1 NRXN1 RRAD ALCAM B3GALNT1 CXCL13 CENPE PTGS2 BASP1 ZEB2 COLEC11 SYK IMPG1 OASL NCF4 FGG OGN SLC16A13 LAMP5 NUSAP1 POU2AF1 ARHGAP15 PKP1 ANGPT2 LAMTOR2 KIF18A RFTN2 GRN SLC4A10 ELOVL5 PARS2 ZEB1 NRK MMP2 MVD RBP1 CENPF SOD3 GLIPR2 CYRIA EAF2 FAP TWSG1 CA4 SLC38A2 DCTD TPX2 CSF1R PRUNE1 PRC1 TMEM268 MYLK3 FOXM1 ZNF467 G6PC1 CENPW RNF157 LRRC8C SPI1 NEUROD6 MLXIPL OLFM4 MCOLN2 KIF14 JCHAIN SFR1 AMBP ACSM3 TLN2 ASPN GPM6B ADH1C NRP2 CADM3 ORC1 COL3A1 TMEM72 EXTL2 SNX20 ECH1 CDH11 PLIN1 CD1C CYP2R1 PTTG2 GPR18 LDB2 RPS27 LPCAT1 RASGRP3 SPP2 LRRC34 SACS FBXO39 ASPM TNFRSF1B CMTM3 FRRS1 KCTD7 CDH5 SLC5A6 RLN3 CIBAR1 THEM4 CSTA PIGBOS1 DEPDC1B CFAP58 PIN4 TYSND1 ALDH1L2 LRRC39 PLEK MYLK CA2 PTBP2 CENPI DCN PTPRO METTL13 LRRN4 SGCB FMC1 RTKN2 DRD5 LMBRD1 CFC1 SESN2 ZNF711 PRDM8 CH25H F3 PER3 SBSPON MSH4 SYNGR3 CAVIN4 HOXB7 HEY2 NOX1 CHIC1 SCLT1 NFKBIZ MT-ND6 TERB1 BRCA1 HBA1 APOA4 MEIG1 KIF23 DNA2 CCDC88A AMY2A CBLN3 OTUB1 PMVK P2RY8 PHYHIPL FGD5 GCNT3 ATP13A4 EXO1 HDC MEF2C TEKT1 ADAMTSL2 HELLS ABCC5 ARL5B ITGA8 PRIMPOL ECT2 CNRIP1 FBXO5 RASL10A CALCRL SASS6 ATP8B3 LRMDA MOGS CFI PER2 TYMS FANCL TENT5C GCNT4 DUT CACNA2D1 SLBP IRF5 VCPKMT KPNA2 CCNT2 DIO2 GKN2 GRIA4 TMEM170B IL17REL FANCC ARHGAP19 APOA1 HES6 ANKRD39 TMPO CDC26 ZDHHC21 DONSON WEE2 AOC1 FGF12 CALD1 TFPI FGA ADAM33 PCP4L1 SRSF5 SPIC SLC25A12 SALL1 PLEKHH2 ORM1 RACGAP1 MDFIC FAT4 TNNT3 MEA1 PARVB ALKAL2 OLFML1 LRFN1 RPS6KL1 DNAJC30 PLAU HORMAD1 BORA BORCS6 LRRCC1 SMOC2 MMP13 HACD4 LAMA1 LYVE1 BDKRB2 PROS1 CCNA1 SLC16A3 PCDH15 GJC3 AHSG SHC4 IRF4 APOH GAS6 CXCR5 CSF2RA CDK2AP2 TMX3 CEP162 TASL BEND6 TFPI2 YBEY DAO EBF1 TRAF5 CKAP2 PKIB CCN3 PTH2R ANXA1 NUF2 SH3GL3 CXCL8 DGUOK PLD4 IL22RA2 NREP NGFR ATP1B3 LECT2 THSD7A PDGFRA RAB12 DNAJC22 MLKL MZT1 SRA1 SRD5A2 ST3GAL6 LMNB1 LRTM2 CELSR2 CA10 PATL2 LPAR1 JAM2 MEPE ITGA9 MSRB3 S1PR1 GLP2R P2RX5 TTK G2E3 ANKRD33B OMG ENTPD5 GPR34 SPEF2 UHRF1 CHST15 ENPP2 HJURP BLVRA NEIL3 IL18R1 DYNC2LI1 HTRA1 MT3 TRPC1 CEP192 UGGT2 SDC2 CCNE2 DEPTOR ANGPT1 AQP1 LMO2 PCNX2 RGS20 LRRC58 CACNA1D COX14 CEP55 MYB AURKA KHK PDE4D NDUFB6 CCND1 S1PR3 TLL2 TNFRSF4 PLA2G5 CCL21 PLEKHO1 IRAG2 NDUFA2 MMP16 LRP4 BARD1 SMC4 TNFSF13B PSCA KIAA0753 STK17A SEPTIN10 AGMAT CCR6 EGFL7 TNFRSF13C IL33R NDC80 POU1F1 FGF10 SULF1 CD24 CDK2AP1 PDGFD HAS2 AKR1B10 CLDN2 LUM ME1 RRM2 SMIM18 SLC5A12 NCAPG2 WDR37 MT4 TMEM35B B4GALNT3 LSM10 HDDC3 TLR7 SLC24A4 BUB1 GPR82 XCR1 KRT6A ZFP36L1 NME4 NEK2 TNFRSF13B TVP23A KNG1 PHTF2 SORD GNLY DPEP2 ATP1B4 DIPK2A RASAL1 PIEZO2 DNAAF9 KCNA2 IMP3 LHFPL6 WSCD1 EDNRB ERI2 RGMA DPY19L4 LYG2 HEBP2 PREPL MYL4 FABP4 CYBB C22orf39 TTR NELL2 EVI2A RAD54B UBXN2B IL1R2 CHRNA5 GNB5 VSTM4 FHL5 CRYL1 MMP7 ANGPTL3 BCL6 RFTN1 TNFAIP2 AMPD3 AGT SVBP EOGT SLC25A34 FN3K CDCA7L RGS3 MYBL1 CRISPLD2 ACOD1 LPAR4 METTL27 ZPLD1 CDC7 MOB3C CASTOR2 CENPQ IL6ST CDC45 TNFRSF19 FABP3 ANXA6 EMB PLCB2 LRRC18 HMMR GASK1B DRAM1 OST4 PPP4R4 AS3MT DEFB4A ANGPTL2 AGBL1 CD79B TIMM10 AICDA NDUFB7 STEAP3 LY96 CDK14 CPXM1 GC DCBLD2 MRPS12 VPREB3 LRRC49 CENPL CALHM5 TNFRSF8 SYNM KIF15 LEF1 ASS1 COL4A1 PALD1 SLCO1B3 CMKLR1 INHBA GSTM3 SMC2 CD72 SRPX GJA1 KIF11 JAGN1 HCK TERF1 PREB FLT3 RGCC ALB DPT CHURC1 PAX3 MMP10 EFEMP1 IGLL1 PTAFR MAP7D3 GJB1 NUAK1 BUB1B EDNRA SLC39A10 AMT TBC1D4 POLR3K FGL2 BRCA2 SLC6A20 PECAM1 CIDEC ZPBP RGS10 CKLF NCOA7 NR4A3 PEX11B PAX5 SVIP APOC3 TIMD4 PSPH OPA3 OBI1 CXCL12 HHIP ANLN COL5A2 GRIN3B THBS1 SLC29A4 LAMP3 THRSP KCNJ15 FAR1 DAPP1 ALDH1A3 HPD SNAPIN SLC40A1 WEE1 CD83 CENPK MEOX2 FZD9 GUCY1B1 CYSLTR2 DEPDC1 SLC15A1 UBE2E2 CTLA4 SGO1 GPX1 PYY GJB2 ITGA4 ABHD14B HDGFL3 SCN3B SERTM1 SLC2A14 ASCL3 BMP5 KCTD4 EPB41L5 PDGFC VWF VSIG4 RPS28 SLC13A2 SOCS3 TKFC ADAT1 SLC26A3 FILIP1 PLPP4 RRS1 POSTN PCGF3

Column: mmc3.xlsx-2-3_Jejunum_LP_vs_EP-Unnamed_2
Genes (201): GLP2R THEMIS2 CD1B ACAT2 PDGFD ADGRD1 APOLD1 F2RL3 CTSE PER3 PHLDA2 PTH2R DAPP1 NGFR DHCR24 LPXN ANO1 FBXO15 RIOK3 LRTM2 PHYH S100B AFAP1L1 RUBCNL ARAP3 C1QA UPP1 NRROS SUSD2 ST6GALNAC1 FGD5 FDPS COL9A3 SMOC1 NOX1 PTPRB EML3 C1QC EAF2 MPZL2 WEE2 VIP TUBB3 RORC GTSF1 GSDME COL14A1 BPHL MOB3C TIE1 ZC2HC1A CARD9 COL17A1 BDKRB1 AASS TMEM26 WDR76 ATP8B3 HORMAD1 GAL3ST2 MGP ME1 MMP10 CA4 GRIN3B ENG HES1 RAB7B ACVRL1 GREM2 SLC13A1 HTRA1 IL13RA2 CXCR4 CCN3 KCNK17 RHOG SLC11A1 TNFRSF4 C1QTNF12 NYX ACTN2 JCHAIN PRLR FABP3 FBF1 DNMT3B PATL2 KLHL38 C1QB ARHGEF9 SLC16A8 PIK3R6 DCXR ENTPD2 ENOX1 FAT2 COL13A1 CYSLTR2 KLF2 SORCS1 ITGB3 ACSM3 CYP51A1 IER5L PTX3 CSMD1 PODXL IRF5 AIFM2 HMGCS1 GNB5 NKX2-3 MMP11 ASCL3 SLC7A5 ADAMTSL2 ZFAND5 MAPK8IP3 DDIT4 HAAO HDC KCNJ15 SNX22 FN1 DIO2 HCK MMP13 ETNK2 TNNT3 PCDH15 B4GALNT3 NRBP2 FBXO32 SQLE PPARGC1A COBLL1 FABP6 PALD1 RHOBTB1 NTMT2 DYSF PON1 FAM180B SLC26A9 SRSF5 NECAB2 FETUB AMY1A IGLL1 EGFL7 ATP13A2 ASS1 SPEF2 HMGA2 PTTG1IP CFD IRX6 LYG2 AREG RASD1 DLEC1 GSTA3 CHST15 CD300LG SLC16A5 ACTG2 SLC37A2 SPON2 SOCS2 SLC6A12 MYL3 TMEM268 SLC25A15 AMIGO3 RGCC RNASE6 CTSK DUSP7 MSMO1 FGF19 ADH1C CCL17 SLC15A1 TLL2 MPL RAMP2 NICOL1 WSCD1 ALDH1A1 GAL ENPP6 ACP5 ACOT13 TNFRSF13B SOCS3 ADAMTS9 CDCP2 CYBRD1 GM2A STARD8

Column: mmc3.xlsx-3-1_Uterus_MP_vs_EP-Unnamed_2
Genes (351): ARHGEF9 PPDPF DES HES6 PTPRZ1 RPS11 MUSTN1 SOX21 RAMP2 TRPM7 POMC LSM10 RAC2 FLNA ELOVL7 COX14 IGFBP7 CD3D FUT9 OSTN TENT5D RPL19 CD8A FLVCR2 TCEA3 CNTN5 NECAB1 DNAJC30 PHLDA1 DNAJB5 RPS3 CSRP1 TPM1 DIPK1A CALCA CSMD1 APOLD1 ITPRIP FMN1 MEA1 SPON1 PCP4 ALB LIMD2 COL1A1 GZMA TRIM35 RPS28 NTM DYNC2H1 NDUFB7 RPS4Y1 HBA1 SCLT1 POU2F1 MCOLN2 PPARG RPS14 OSR2 TMOD3 CLSTN2 ATRX RACK1 TTR VCL FGA KCNB2 DAPK2 TMEM67 MYO1E MT3 TRPA1 MCTP1 KCNK3 ST6GAL1 MRPL54 GPAT2 ADGRG2 LHX1 RPS27 GAS2 NPBWR1 DSP NR4A3 FKBP11 LRRN1 SNRNP25 RPS29 F2RL1 RPLP0 SLK KRAS GPT2 RNF122 AK9 SLC6A17 SLC5A9 NIPAL1 WAS BCL2 MMP1 SYNE3 OAF LAPTM5 ARC IER5 CNN1 RPL27 PLCD1 GSTM2 ACTC1 FZD2 CD1B CCDC88A ATP11A FTH1 C1QA CALHM6 S100A10 CERK ME3 LMO7 APOD CDC42EP3 TMEM35B SDC1 GC ELMOD1 ZBTB47 PLAC8 SDF2 TYSND1 SERPINB11 RPS21 HOXA3 FABP5 ZBTB20 INAFM2 RPL37 RPL7A NOS1 PAPSS2 CD48 MGP FAM43A RMI2 APOA4 PCARE PFDN6 PLCG2 CCL4 UGGT1 FBLN7 BORCS6 CA4 ACTA1 CYP26A1 SLC1A1 AP5S1 SOX2 METTL27 ATP2B1 RPL15 KANK3 LRRC61 COL17A1 EHD2 PKP1 AMBP IGFBP4 BMX CD200 UCN3 PRNP KCNMB1 GNLY BGLAP ZNF750 GALC HOXD12 FAT4 ZNF516 VPS37D TMX3 EGR3 ZNF593 NANOS1 FAM135A UPK1B ARPC1B RPL29 RHOBTB3 CFAP97D1 LHFPL5 PDLIM7 GPX3 MMP16 UNC5B GADD45G RPS13 TUBB2A MT4 RPS20 COX5B CHURC1 WNT7A CORO6 BAG2 MOB3B DPYSL3 MPV17 LYZ RUNX3 EPHA2 RPL12 XIRP1 SVBP TPPP RPS2 SNTA1 RPS12 AFAP1L2 FMC1 IL11RA FGG DDIT4 C1QC CR1L COXFA4L3 NDUFAF8 SPARC WDR72 HTR1E ANKRD39 GRM8 ZP1 RPS25 KIAA0319 RNASE6 COX5A CAP2 KLHDC8A MRPS12 RPS3A FXYD2 TCF21 TPM2 STC2 IMP3 ABTB3 FEZ1 MYOCD RARRES2 TGM2 ETS2 APOB MAST3 ARHGDIB CEBPD MYL6 HAS2 LRFN1 ROMO1 SSPN HIVEP2 PDZD2 RHBDF2 TMEM158 GABRA4 MYO5C RGS5 SNX8 FOXG1 FHL2 RPL4 NDUFS5 NDUFB6 CFL2 NT5DC3 NDUFA2 SCN9A PGM5 TAGLN SPINK7 OTUB1 RPS27A ANXA10 KCNH2 SCG5 SMTN DCLK3 RBPMS2 CNTN6 S100A12 CDC26 TNRC6B DUOX2 FSTL4 AVPR1A TMEM100 ENDOD1 ITGAV PRUNE2 C1QB TNNC1 DNER ADIPOQ CD74 C22orf39 MRPL43 RHOBTB1 EGFL7 SLC38A8 HSPB1 GFRA3 CALCRL SYNE1 THYN1 CLIC2 LMOD1 RPL8 PDE3B RPL11 HMGCR IGFBP2 CFD ACTG2 PENK GRAMD4 PDE10A MYL9 FAT1 GPR162 CD36 PIGBOS1 KCNJ8 DHRS11 KRT23 ORM1 ADRA1A IGF2R KIF1A GSTA3 SYBU RHOQ LCP1 ITPR2 FMOD GAREM1 GREM1 LRP2

Column: mmc3.xlsx-3-2_Uterus_LP_vs_MP-Unnamed_2
Genes (282): RNF149 NR4A1 FAM43A CR1L LONRF3 CACNA1D GPRC6A FHL2 TSKU HIVEP2 CCN1 NPPC SCLT1 AFAP1L2 ACTA2 LZTS1 F2RL2 NKX6-3 B3GNT7 ATP2A3 CALCA ANXA13 GRB10 CDH17 COL6A2 DES OSGEPL1 ACTG2 SGO1 ANGPTL2 RCAN1 BTNL2 DUSP4 DIO2 ETV4 RUBCNL HSPH1 CNN1 CYP26A1 OSTN FOS TENT5D EEPD1 B3GNT2 POSTN SGK1 ABCB11 HOMER1 RHOB PDLIM3 KLF13 ELOVL7 SPINK7 ADRA2A WNT7A PDZD2 RBBP8NL ARTN NEU4 GUCA2B CAP2 KIF1A RYR2 PGM5 GATA5 OTOP2 RGS2 ENDOD1 VLDLR TCEA3 CTSH EMB CDHR2 CACNA1C NKD1 TNS4 KRAS NRIP3 FGG KLHDC7A LYAR MYLK CD8A TIPE3 JUND EDA2R ZNF385C FGF1 PHLDA2 ICOSLG ANKS4B TNFRSF6B CHRNA4 ALDH1L2 SPINK5 COL3A1 ATP7B ZBTB47 NR4A3 YWHAG BORCS6 ACE2 TNC RHOU AREG SOSTDC1 ULK1 APOB SLC7A11 PDE3B WNT4 NR4A2 NKX6-2 CLDN2 WSCD2 ALCAM CALB1 GADD45B USH1G ABTB3 MYH11 NOCT PENK FUT9 PLCD1 PLPPR4 PRKG2 COL4A2 PKD2 DENND3 TCF24 ZP1 LMOD1 KRT23 SRM SYNPO2 TRPM7 TENT5B ELMOD1 UFM1 CCDC88A GJB2 EREG AHSG UNC5B MCOLN2 RHOBTB1 F3 COL12A1 DNAJB5 CALD1 LRP11 SYNE1 CBX2 DUSP8 ITPRIP VIL1 FGA RASL10A SLC5A9 FST GJC2 CACNA2D1 EMILIN2 OTOP3 ITPRID2 TCIM MEP1A GC ELL DUSP6 SIK2 ALB STC2 MAFF CCSER2 FLNA CDC42EP3 KRT40 COLEC11 EPHA2 COL4A1 TPM1 IRAG1 POMC SYNM SLC26A6 NFIL3 ALDOB KLF6 MYO1E SPP1 FOSB F2R SMTN EGR3 IL1R1 RYR3 LMCD1 SDC1 CLCA1 RMI2 CX3CL1 STK17B SGK3 MT4 SLC7A3 MEGF9 ATF3 DUSP16 ANGPTL3 UCN3 PDGFB FGL2 ANK2 EGR1 ADAMTS1 MYL9 DCLK3 BPIFB3 GNAI1 NEIL3 LYPD1 ARL5B SIK1 ZNF750 TRIM35 TAGLN PRELID3A PTHLH GAL3ST2 SMPX ADGRG2 KCNIP4 NEXN COL6A3 FHOD3 TMEM47 TNFAIP2 TC2N RND3 SLC16A6 CDKN1A C5 REN MAPK9 SUSD2 HBA1 IGF2 ENPP7 TUBB2A TRIB2 PRUNE2 TM4SF4 P2RX1 CREM NEDD9 LMO3 TOB1 PKIA RELT GNG4 TMPRSS15 VCL TRIB1 TUBB6 ITGA8 CERK SLC19A2 HEY2 CD83 NABP1 PLK2 MEF2D DUSP10 APOA4 MIDN BPIFB2 LINGO1 ACTA1 HK2 CYP3A5

Column: mmc3.xlsx-3-3_Uterus_LP_vs_EP-Unnamed_2
Genes (315): RUBCNL CNN1 PDLIM7 POMC PODN GLI2 B3GALT2 MCTP1 SGK3 RND3 DOK5 SPP1 SHROOM4 SIK1 NRIP3 LHX1 CNTN6 ABCC9 CRISPLD2 REM1 SRD5A2 ACTC1 MT-ND6 TCF24 CYP3A5 KCNJ8 LIMS2 UTS2B ITGB6 TGM2 HSPB1 PENK LHFPL6 CYP26A1 FHL5 SERINC2 FMOD COL1A1 ATF3 CAP2 MT-ND3 HOXA9 DES GALR1 CREM CDC42EP3 AKR1D1 RGS2 BPIFB2 DUSP8 DLC1 GRM8 ETV1 COL6A3 EDNRB NABP1 PXDN TC2N NICOL1 MYL9 ANXA13 SRM ARPP21 TAGLN COL12A1 EGR1 VPS37D HEY2 ROR1 TMEM47 EREG ITGA9 FABP1 AREG SYNPO2 CLEC3B TRIB2 TMEM45A PGM5 PDGFRB PLAC8 PDLIM3 FLNA MEF2C UPK1B ERG RBPMS2 NRK NR4A2 ST3GAL5 KLHDC7A IGFBP7 TPM2 MUSTN1 NEU4 STOML3 NKX6-3 NPBWR1 CLCA1 DNAJB5 SLC19A2 RHOU MEOX2 VIL1 B3GNT7 F13A1 COL4A2 NR4A1 PLEKHO1 FABP2 LINGO1 ANO1 ACTG2 KIFC3 ANXA10 PTPRZ1 RHOB DPEP1 KCNA10 TIPE3 IGFBP2 SLC6A9 SGO1 ADAMTS1 SMTN IFI6 HES4 IRAG1 CSMD1 PCP4 SLC1A1 PIGBOS1 GRIK4 PDGFB PLK2 RERGL EEPD1 MYH11 PTHLH CACNA1C TRIB1 TOB1 OTOP2 CA4 CCN1 FHL2 CAVIN1 ATP7B C1QB FMC1 DRD4 CORO6 COL5A2 FOS DIPK2B DIO2 HTR1B BPIFB3 KIAA0319 ANGPTL2 TSKU GATA2 FHOD3 NPPC ANKS4B KDR PRNP SPARC LZTS1 NEIL3 IRX3 KANK3 COL6A1 INKA2 CACNG5 SOSTDC1 SMPX TFPI2 GATA5 CFD ETV4 LMO3 ENPP7 COL6A2 KCNH2 DLX2 ATP12A PHLDA2 GUCA2B CDH5 CACNA1D ITGA8 SLC25A4 C1QTNF5 ZBTB20 NDUFAF8 BAG2 SDC2 TUBAL3 SLC16A6 SSPN COL4A1 NRP1 FABP5 KCNMB1 SOX18 AEBP1 SLAMF8 TMEM204 GPAT2 CDH17 OLFML2B OTOP3 DUSP26 HLX SGK1 SYNC USH1G ASB2 TMEFF2 TMEM158 APOLD1 VWF HOXA3 AVPR1A FZD1 LMOD1 CALD1 CAV1 CNTN4 FZD2 RGS5 MYCT1 OSTN ANGPT4 TCIM ARHGAP25 RASD2 GASK1B SYNPO DUSP6 TPM1 ISYNA1 GRM4 CALB1 EGFL7 RYR2 WFDC1 ACTA1 ADIPOQ ITGA7 ESM1 GPC4 RFTN2 ENG ADRA2A CD36 KCNK3 FEZ1 CHRDL2 SOX2 FOXG1 TM4SF4 GAL3ST2 SPTLC3 CXCL12 EHD2 GADD45G WEE1 IGF2 AQP1 KIF26A LAMA4 NR1D1 PDGFD CFL2 RGS4 MCAM COL3A1 COL1A2 KCND2 CACNA1E COL5A1 GADD45B TUBB6 ST6GAL1 DUSP10 KLHDC8A NR4A3 P2RX1 HES6 ACTA2 GJC2 RGS1 SGCD EDAR COLEC11 FKBP5 SLC9A9 MEP1A MYLK CLDN2 NREP NID1 GEM ASPN CSRP1 HOXA7 VCAN CLSTN2 C1QA NTM FBLN7 FGF1 BMF
